Gene lists read by software from the paper's tables and supplementary files (Rummagene). Names were converted to human gene symbols, whatever the organism studied; row order is not kept.

Genes (6): CD36 ACADS RPS18 ACADM HMOX1 BCL2
Column: ol-27-04-14294.nxml-Table_I-Gene

Paper: PMC10915805
